Paper: PMC11175616
Gene lists read by software from the paper's tables and supplementary files (Rummagene). Names were converted to human gene symbols, whatever the organism studied; row order is not kept.

Column: elife-89782-supp6.xls-Validation_of_off-target-Unnamed_4
Genes (6): HTT, MINK1, NOL4L, PINK1, WBP1L, ZNF704

Column: elife-89782-supp8.xls-Polyq_gene_off-target-S_File_8_Off-target_conversions_in_other_polyglutamine_disease_genes
Genes (8): AR, ATN1, ATXN1, ATXN2, ATXN3, ATXN7, CACNA1A, TBP
